Source: Rummagene, which extracts columns of genes from supplementary tables. Genes are given as human symbols even where the study used another organism, and not in the table's order.

Genes (19): NOX4, FASN, CNPY1, SIRT1, PTEN, PSMB8, PLPP3, CCL2, NOX5, ROCK2, HMGA2, ZEB1, TRPC1, IL6R, SKIL, SOX6, TLR4, TIMP3, LIN28B
Column: fphar-11-583528.nxml--Target
Caption: DKD. A group of miRNAs have been shown to be profibrotic in DKD ( **Table 1**)  Non-Smad-dependent miRNAs in DKDPTENSnoNSIRT1TRPC1LPP3CNPY1JAK1; Snail1HMGA2ZEB1SOX6LIN28BROCK2FASNSIRT1/HIF-1αTIMP3Sema3AIL-6RTLR4NOX4IKK-βMCP-1LMP7NOX5

Paper: PMC7870688
